Source: Rummagene, which extracts columns of genes from supplementary tables. Genes are given as human symbols even where the study used another organism, and not in the table's order.

Genes (1051): RPL11 ERO1A NBEAL2 CD7 TOP1 RPS17 RPL12 KLF2 SUMO1 CAPZA2 MBP UBN1 SRSF7 DAPP1 POLR2J3 PPDPF DENND10 RTN4 BRD2 CYP4F3 GLUL MACROH2A1 TBC1D1 AMPD2 ATP6V1A MDM4 SYNE2 YPEL3 B2M HNRNPH2 ANAPC16 H2AZ1 IGF2R SERBP1 ZNF217 GABARAPL2 ZNF207 KRT23 NDUFA2 MOSPD2 PPP1R18 TSTD1 TXN SLC25A37 S100A9 ATP6V0B QKI MTHFS HSP90AB1 RNF24 PELI1 TXNIP METTL9 PECAM1 ABRACL UBE2D1 CORO1A RAB18 OAZ1 MX2 CCNL1 CD99 EFHD2 FOLR3 EIF4A2 SHKBP1 BOD1L1 RPS15 RPL21 SEC61G WDR1 HIGD2A CD3D IFITM2 MAPK1 BNIP2 NDUFS5 CXCL8 NAP1L1 SNU13 MYL12B MTPN DNAJC3 BNIP3L RAB5IF MID1IP1 MLF2 MGAM ATP5F1A CD3G RPS15A RAB31 P2RY13 GPSM3 MBOAT7 GOLGA7 KPNB1 TNFAIP2 XRCC6 SRSF9 CDC26 R3HDM4 RPS16 CLIC1 UBL3 RORA NDUFB6 FOXO3 LY96 PRELID1 ACTN4 PTP4A2 MYADM PICALM TCF7 CD2 ZNF106 PXN MAP2K3 EP300 EML4 PARK7 NUDT5 ARL6IP5 CD55 ATP6V0D1 CREBRF SEC11A NDUFB1 MYCBP2 SAT1 LILRB2 RBM5 C5AR1 CCL5 TRIB1 COX6C ERBIN AP5B1 IKBIP RPL23A MT-CO3 UCP2 USP10 RSBN1L NDUFB4 PGLS TAX1BP1 CFP MCL1 HAPSTR1 ADGRE5 PIK3CD H1-10 LTB CD302 SLC25A3 STAT3 EIF3E STK10 HNRNPA0 ARHGDIA VAMP8 PA2G4 NUCLEOLIN ABHD17A ANKRD44 UQCRH DDX60L NDUFB9 IRS2 WNK1 RGS19 HNRNPU MYO1G PTGS2 EIF1AX RPL39 MMP25 ARHGAP30 WDR82 MT-ND5 TAP1 RAC1 MNDA HNRNPH3 SNX6 SEC14L1 PTPN6 ARL6IP1 IFI16 NUP214 RPS2 BRI3 SLU7 ATG16L2 ATP5PO HSPA5 RPL5 CSK BRK1 FOS BCLAF1 VIM HCLS1 CCNI IER2 FGFR1OP2 ZNF33A IRF1 HINT1 H4C3 CYTIP PLAUR CDKN2D RESF1 SRRM1 PYURF FKBP1A ARL4C SELENOH RPL18 MARCKS NABP1 ENO1 CDC42EP3 ANKRD13A RPS20 CACUL1 EMP3 YME1L1 TAF7 RIPOR2 MAST3 UQCRB STAT1 RPL3 IGF1R GTF3A GMFG KDM4B TMBIM4 NINJ1 EEF1D TPI1 RNF19B RAN COTL1 MT-CYB NFKBIZ BRD4 THEMIS2 PPP1R12A TRIM56 ACTB MYL12A SLC38A2 LITAF ZMAT2 HIF1A RPL36A PPP1CA SPI1 STX11 CD14 BAZ2A UBE2D2 BACH1 RPL7A C19orf53 TRADD PYCARD PHF20 DOK3 TOMM20 RTF2 TBCA OSER1 SYF2 PILRA PREX1 TNFRSF14 CHMP4A CALM3 OCIAD1 GIMAP4 EIF3F RPS19 NDUFA12 CPPED1 DCP2 TRIM33 GK GLRX CCDC88B SH3GLB1 IL2RG ATP5PB REL MZT2A ADM CTDNEP1 SAMD9 NCOA2 IL6R RAB3D FYN PHF20L1 CREB5 FAM177A1 SRSF5 RPS28 LSP1 CEBPD RPL28 ATP5MK SLC25A6 HBB TMEM91 SLC44A2 CAT BTF3 IVNS1ABP RGS18 RPL7 EIF3G CARD16 RPS4Y1 GTF2B RPS25 HEBP2 SLC15A4 BCL6 NUFIP2 TRIM25 EIF2AK2 GNAQ MPPE1 SKP1 MYO1F S100P RPL37 PPIA NSA2 SOD1 GPX1 HIPK3 IGSF6 PRPF40A STK24 TUBB CSNK1D IRAG2 ATP5MC2 NDUFB3 HLA-A RNF141 GIMAP1 VASP ERH CEBPB GRK2 RPL34 ATP5F1D RYBP EIF3H S100A11 ARHGDIB RHOG NFAM1 LASP1 IFIT3 SIGIRR TYMP RPL6 PRKAR1A PGD PTGES3 PCF11 RGS2 YBX1 SNRPB NAMPT RASGRP2 PDIA3 MEGF9 NDUFB7 PDCD4 MT-CO2 SRGN LILRB3 CMTM6 NCF4 ADGRE2 CCNDBP1 ATG2A CTDSP1 SLFN5 TNRC6B FXYD5 RPL37A TLE5 YWHAZ SLC16A3 RNF10 RHOQ AMD1 EEF1A1 VNN2 HSPA8 GPR65 CXCR4 HBA2 ARPC4 PSAP TRIM38 STXBP2 DBNL ZNF706 GUK1 HCAR3 PKN2 PPP3R1 FFAR2 CMIP CKAP4 EIF3L LAPTM4A ACSL4 RPL9 CDA RARA SFT2D1 RBM47 KRT10 SSH2 CTSD PSMA1 PFDN5 FCER1G OGFRL1 SON TLE3 VMP1 PET100 MCTP2 MIF CYSTM1 LAT RPL27A RNPEPL1 SRRM2 CYLD IQGAP2 NFE2 SORL1 EDF1 EIF3D RPL10 UBXN1 SLCO3A1 IQSEC1 TUBA1B COMMD6 SNRPD2 TAGLN2 SH3KBP1 EHD1 DRAP1 ARLN GGNBP2 DDX24 RPSA OGA ATP6V1G1 DOCK5 PGGHG RAB8A PAXX LRCH4 SERPINB1 ACAP2 PRDX2 EIF3A CD164 PCMTD1 TIMP1 HMGB2 RPL14 RPL10A CELF1 XBP1 SP100 RPS6 CD3E APOL6 H3-3A GABARAPL1 ENTPD1 H2AC6 IMPA2 CD48 ATP5MC3 LST1 SMDT1 HBA1 CARD8 UBB CD47 IL13RA1 ADAR CD247 GZMM CIRSR CYRIB MPEG1 SIPA1 TSC22D4 UBALD2 EVI2A NCOR1 ARID4A MYH9 TGFB1 PRKCB DAZAP2 FBXL5 CLEC2D EGLN1 RIT1 SPOCK2 UBE2R2 CDC123 GAPDH SOS2 CCR1 RPL27 MBD2 EIF3K STX16 ERP29 ANXA1 STEAP4 SNRPD3 COX4I1 ATP2A3 PPP4C C1orf56 DUSP6 RAB7A PHACTR1 AIF1 LIMS1 JARID2 TMEM71 PPP3CA GLIPR1 ITGAX RPL17 CSF3R USP3 CFD GTF2A2 COX5A SMS IL1R2 RAC2 CDK19 JAK3 PLEK GPR155 MED13L LIMK2 SIRPA RIOK3 YPEL5 PLXNC1 PHF3 NPEPPS RPL36 RPS8 CCDC85B HNRNPDL PSMA5 IL16 ITM2A GBP2 LRRC25 MYO9B RPS14 NFIL3 APAF1 DDX46 CD46 ADD3 HNRNPA2B1 C16orf54 TAOK3 RPS3A RPL13A OPTN HSPD1 NOTCH1 DAD1 RPS26 RPS24 VSIR CCL4L2 RPL30 CHMP2A RPL41 INPP5D CHST15 ATP5IF1 LUC7L3 LRG1 RTRAF NADK RPS13 RPL19 NDUFA1 BZW1 CEP63 SQSTM1 ARF5 LAPTM5 ELOB MMP24OS G0S2 NFKBIA CAST LCP1 IFITM3 PLAAT4 COX7C RCSD1 CIRBP GLT1D1 CNN2 CHURC1 CD81 CALR ASAH1 CD52 ALDOA GZMA EZR TNFSF10 CYTH4 KANSL1 RBX1 MEFV EVL RB1CC1 NCF1 TAGAP RSRP1 SNRK LEPROTL1 TMEM167A BASP1 RAB5C COPE RABGAP1L ST8SIA4 ODF2L RPS29 HNRNPA1 TPT1 PIGX IFI6 NACA TERF2IP RPS21 PLK3 DENND3 YWHAQ YIPF3 NDUFB2 THRAP3 AQP9 TNIP1 MKNK2 ALPL KIAA0232 NOSIP TCF25 TOMM7 GNB1 RPS5 CHIC2 RBP7 COXFA4 HLA-B ERGIC1 LYSMD2 C1D CAMLG RPL32 IRF2 UBE2L6 KLRB1 PARP14 FPR1 FGL2 ACTN1 ANP32B FCGR3A EIF1AY HMGN2 MAT2B SVIL PIAS1 PIM2 SLC2A3 BCL2A1 NUP50 APLP2 PARP8 MT-CO1 CCM2 TKT SAMHD1 RPL15 NPM1 CWC15 PTPRE LRRFIP1 RPS18 EEF2 SMIM26 DOCK8 SNX3 RPL26 SLC11A1 KRTCAP2 CRLF3 RPL22 COX7A2L SF1 PTK2B XPO6 WBP2 RPS4X ZDHHC18 H3-3B PMAIP1 ORAI2 TLN1 HYCC2 CDKN1B CXCR2 LPIN2 RPS10 S1PR4 UQCR10 ANXA11 CMPK1 ITGB2 CTSS ITGB1 HLA-C TRAF3IP3 SARAF NDUFC2 VPS28 DHRS7 EEF1B2 EIF1B ABTB1 TIMP2 ATP6V1E1 FCGR3B ALOX5 MBD4 DGUOK FGD3 GNG2 LY6E SELL ARL6IP4 CAMK1D RXRA LDHB RAB14 MSRB1 GIMAP7 FXR1 HACD4 SSBP1 FRAT1 LCP2 HLA-F GBP5 PEBP1 ARID1A PRDX5 RPLP0 FAM107B PSMB3 GNAI2 SLC12A6 SUMO2 RILPL2 CTDSP2 CLEC12A TRA2A IL17RA CIB1 ZC3HAV1 RASSF5 PRDX1 SPCS1 NEDD8 ZC3H11A EIF2S3 CLEC2B LPGAT1 DYNLT1 TM9SF2 EIF3M ARHGAP9 GLIPR2 SP110 WDR26 RPL24 RPS27A CHMP5 HCST HMGN1 TYROBP PRMT2IP UXT ZFP36L2 KDM5A FNBP1 CNPY3 SYK IFITM1 RACK1 PDLIM7 TGFBR2 RPS27 TPM3 SH3BGRL3 TBL1X PTPRN2 ACTG1 FLOT2 NCF2 SETX PPP2R5A RWDD1 MOB3A ITM2B ATP5F1C GABARAP MT-ATP6 FLOT1 FAM53C CSF2RB HNRNPF C12orf57 APRT RPL29 TMCO1 RPS23 USP4 ACSL1 PBX2 S100A10 PIP4P2 LAMTOR4 RBM25 MDM2 IFIT2 FCGRT CUL3 ARF6 ZFP36L1 MZT2B NDUFB11 HLA-E SOD2 AP2S1 CXCR1 PHC2 HSP90B1 ARRDC3 IFIT1 CCNY TAF10 TMEM50A PPP2R5C ACAP1 SAP18 ALOX5AP NHERF1 EIF1 NDUFV2 RPS6KA1 FLNA RPL35A RPLP2 RPLP1 CCPG1 RNF166 LBR NARF ORMDL1 TCIRG1 TNFAIP8 ARRB2 TSEN34 SRSF4 HSDL2 DNAJB6 VPS29 CREB1 RFLNB RPS3 RPL4 CD93 LAMP1 ABHD2 ARHGAP45 TMCC3 ADGRG3 HP1BP3 LRP10 IL7R RER1 ZFYVE16 STK40 CRIP1 RBM23 NICOL1 CD44 MAP3K11 RPL8 COX8A CUTA ARHGAP4 DENND5A IL32 TSC22D3 MTDH NIPBL AGTPBP1 GNAS KATNBL1 GSTK1 DYNC1LI1 B4GALT5 ACTR2 NDFIP1 NOP53 CSRNP1 STMP1 ICAM3 SLA MT-ND4 PAG1 ZNF281 CTSC GNB2 RPL31 UBE2H DUSP1 TAPBP RABAC1 PSMA7 MYL6 FGR TNFSF13B PDE4B HNRNPC ST13 COX7A2 RPS27L MRPL20 PSMB9 SELPLG PRPF38B RPS12 CMTM2 GPBP1 NCOR2 LAMTOR1 EHBP1L1 REX1BD FPR2 LDHA RPL13 PRDM1 RNF130 MAP3K3 NFE2L2 BID HSD17B11 ZBED11 RAB11FIP1 VAPA ZFP36 SRP14 IL10RA FKBP8 SEC61B SLC43A2 SSR4 CHMP1B PTMA FMNL1 ISG20 RPS7 FAU GSTP1 BCAP31 RPL35 PSME1 TMEM14B CST7 CSTB KLF6 RPL18A CST3 CDV3 TPR STX3 RBPJ TNFRSF1B ETS1 GSN LPAR2 OAZ2 KLF3 MT-ND4L APOBEC3A KLF7 OSBPL8 LSM14A PSMB1 TMSB10 ATP5PF MIDN NCOA4 MAP3K1 LCK SCO2 RALB NRDC
Column: 41421_2024_671_MOESM2_ESM.xlsx-Supp_Table_14-Supplementary_Table_14_DEGs_between_healthy_males_and_healthy_females

Genes (966): FAM53C PRKAR1A PET100 MPP1 BCLAF1 EEF1D MAP3K11 RPS6KA3 CASP1 EIF4G2 CD44 PHF3 FCER1G RPL41 RPS6 MLF2 S100A12 RNF44 TMEM33 SPG21 B2M HP1BP3 HNRNPH1 UQCR11 ATP6V0D1 RPS29 R3HDM4 EGLN1 LRP10 WDR83OS BOD1L1 HCK HMGN2 RPS8 NOTCH1 TGFB1 RNF19B SIRPA CYRIA ATP5MJ EEF1A1 CMIP APOL6 LIMK2 IFNGR2 TOP1 BNIP3L VSIR PPP1R12A TPM4 LIMD2 KDM2A ZFYVE16 CKLF CASP8 NAIP INPP5D WDR82 C5AR1 IL6R EGR1 RPS7 AKNA MKLN1 IFITM2 ZNF394 GNAS DOCK8 ISG20 LMNB1 SIPA1L1 FCN1 RPS26 PGGHG ERBIN SMCHD1 RPL26 RERE CAPZA2 TMEM59 RPS6KA5 OSBPL8 MT-ND4 CD37 IKBIP NDUFB3 ADIPOR1 GNG2 RPN1 RNF130 CD14 RPS23 MYL6 H3-3B SARAF KRAS SEC22B CST3 SVIL GLIPR2 SRSF9 CCR1 RPL38 SPOPL MYL12B RPS20 LMO4 CTSC OAZ1 TNRC18 SNX3 FAU FRAT1 MEFV CBL GCA RSBN1L RPL10 NFKBIZ BRD4 ZNHIT1 CDKN2D DCP2 INTS6 CORO1A H2AZ2 NCF2 IGF2R RPL37 SNRK CTDNEP1 RPS9 LAMTOR4 TSC22D4 SQSTM1 RPS11 TAX1BP1 GLUL CREBBP AQP9 UBN1 DEDD2 MT-CO3 PRR13 ASAP1 CARD16 RPL12 CXCL1 NFKBID CBX3 ADD3 DNAJA1 SF3B1 ASAH1 HNRNPD DYNLT1 ZDHHC18 TAOK1 RPL11 SCAF11 RAB8B TMUB2 LBR LYST RPS4X HECA RPLP2 HRH2 ZBTB7A PROK2 RPL27 PRDX5 CSTA ACSL4 GDI2 PTBP3 GUK1 OSTF1 S100A4 EIF1B RABAC1 FRAT2 SYNE2 NCOA2 CYLD MTHFS PRPF38B TNFRSF1B USP8 RPL23A LY96 SLCO3A1 RPS27 RTF2 TMEM123 GSN SPI1 EIF3K PTEN CEBPB RPL28 VIM EHBP1L1 ARHGAP45 APLP2 PDE4B TAF10 TANK STK4 ITGB2 TNFRSF10C PPIF MOB3A SRPK2 RAD21 CSDE1 CYTIP EHD1 LAMTOR5 MX2 RAC2 KLF7 CTSS WIPF1 BPTF PPT1 JTB PPP2R5A PRPF40A RAB2A IER5 BRD2 ACTB B4GALT5 LPGAT1 RPL9 IRF2 CEBPD STAT1 LPCAT2 PARP14 SLU7 ARPC2 ATP5MC2 TPT1 UBE2D3 MARK3 KANSL1 RPLP1 DYSF ISCU RPL18A POMP IFI30 DUSP1 UBE2D1 SCO2 ARHGAP27 FYB1 IGF1R DDX5 GRN SRGN ZNF148 ENTPD1 DDX3X CHMP5 CLEC4E MYL12A MAP2K3 FCGRT TNFSF13B RPS10 SELL RPL13 PLXDC2 RAB18 ATP6V1G1 MYLIP ACOX1 STX7 AFTPH CD302 RIPOR2 LPAR2 RABGAP1L EVI2A MIER1 G0S2 RXRA RAB3D CDKN1B IQGAP1 SAP18 RNASEK BTG1 ANAPC16 VASP CYTH1 SFPQ NOP10 ELF2 EIF4E3 SERP1 IL13RA1 MAP3K1 MED13L ANKRD12 TRMT112 RAB11A CAST DENND10 RPS3 CREB5 FLOT2 REEP5 RPS3A RHOG PLEK TMBIM4 RPL19 TYMP FCGR3B FCGR2A LTB LAT2 ETV6 CPPED1 STAG2 NFAT5 ADAR SERPINA1 NAGK PSMB9 SSU72 TMEM91 ATP5F1E APOBEC3A HEBP2 UBE2B LITAF APC SFT2D1 HYCC2 PSAP POLR2J ADAM10 THEMIS2 YME1L1 RARA CREB1 HNRNPA2B1 RICTOR FBXL5 RNF167 MTPN MT-CYB COX7A2 LYZ CFLAR FFAR2 RPS18 TSPO BID NFKBIA H2AC6 VAPA TGFBR2 TIMP1 NIN HNRNPA3 HNRNPF TMSB4X SOD2 NFE2L2 SENP6 RPL6 RAB5IF HSPA6 ATF6 DMXL2 S1PR4 PELI1 GMFG MIDN RPL3 MMP9 TDP2 RPS16 RNF24 STK40 XIAP HLA-B NHERF1 ARRDC3 DEK RAP1A JAK3 SLC71A2 RPL21 TNFAIP6 TMBIM6 ATP6V1A HSPA1A PLXNC1 RPL15 COX4I1 PREX1 IVNS1ABP ANXA3 FUS RPL13A PRRG4 EIF4A2 NSMAF ARF5 TRAPPC1 HSP90AA1 N4BP1 PHC2 RPL7 FKBP1A PPM1F SORL1 ATF4 NR3C1 LRG1 RPS2 RALBP1 TXNDC17 PCF11 RAB21 NIPBL IL1R2 RPS13 JAML FRY LRRK2 RPL8 IK PAG1 SF1 ADM SEMA4D PDZD8 MGAM WASF2 CXCL8 CLTC BRK1 ARRB2 TSEN34 RPS12 RPL14 RAB11FIP1 WDFY3 CMTM2 RAC1 PGLS RBP7 MDM4 SRSF2 SRSF5 NUFIP2 NCF1 SRP14 TMF1 CLEC12A CSRNP1 CALM1 FCAR PTGS2 LCP1 RPL39 PPP2R5C PHF21A GBP5 NCOA1 RNF13 LAMTOR1 RACK1 DAZAP2 CDC42SE1 HSBP1 RPS15A KDM5A FGD3 PTPRJ TRANK1 AGTRAP QPCT SLC25A37 SHISA5 COMMD6 MMP25 SELENOK HNRNPH3 SP100 RPL31 RNF213 CYB5R4 CCL4L2 GPCPD1 SKAP2 RTF1 PPP1R15A RHOA ITCH CYBC1 HNRNPDL GOLGA7 SH3BGRL3 CD46 PDCD10 MARCKS GABARAP YY1 NOTCH2 RIT1 OGFRL1 RAB31 STAT3 BCL2A1 CCDC186 TGOLN2 TSC22D3 RPL24 RAB27A USP15 AURKAIP1 FOXP1 SBNO2 PTK2B NDUFB1 XRN2 IRF9 SRSF3 PIP4P2 GPSM3 C1orf56 DDX17 CPQ OAZ2 EP300 STAT6 TMEM154 PTPRC MT-CO1 CIRSR FTH1 TLR8 HSPA5 IQSEC1 PIK3CD SAMHD1 JUNB MSRB1 ARPC4 PXN NDUFA13 IFRD1 MAP1LC3B JUND TNFRSF14 XPO6 IL1RAP GPR155 IFNAR1 SLC2A3 DTX3L RNASET2 RGS2 HBA2 ZC3H11A RAB7A GNG5 CD82 PPP1CA FLOT1 MT-ND4L CDC42EP3 ATP2B1 TAP1 MORF4L1 SLC12A6 RBM23 BICD2 ARPC5 PPP1R2 LPP SIPA1 SNX18 ACTG1 RBPJ H2AZ1 SH3GLB1 PDCD4 PTMA CCNY MYH9 COQ7 CDK19 TBC1D1 PLEKHA2 IFNGR1 C3orf62 RILPL2 RPS15 AKIRIN1 VAMP2 CCNDBP1 WSB1 HCAR3 MAX VPS28 CYBA CXCR2 DENND3 ARHGDIB ATP5MG CNBP CD58 PABPC1 IST1 IFITM1 CSF2RB AMD1 NDUFB6 MAP4K4 HCST ARID4B HMGB1 UBE2D2 PADI2 FMNL1 ATP5ME ZFP36L2 NMI PGD ZNF292 PLK3 PAPOLA ACTR2 RPL37A RPL35A CBX4 TXN ZBED11 AGTPBP1 SEC61B CYP4F3 ZNF467 ZNF652 KHDRBS1 BST1 ZNF281 CPEB4 NFKB2 PPP4C DOCK2 SH3BP2 YPEL3 PGK1 LILRA5 CREBRF FNDC3B AFF4 MAP3K2 ARF1 EIF1AY TUT7 IMPA2 DDX60L LSP1 TCIRG1 ATP6V1B2 SSH2 NARF ANP32A C16orf54 ARHGAP15 HEXIM1 CTSD IDS CAT RPL34 ZC3HAV1 FOSL2 TM9SF2 UBA52 CLEC2B TIMP2 PPP2R2A CLEC7A PGAM1 S100A6 CLIC1 KATNBL1 JPT1 DDX6 HMGB2 RC3H1 ELOB CTBS RPS28 TMSB10 FCGR3A NQO2 NUP214 WNK1 DENND5A POLR2A HPCAL1 RPL36 CSTB CAB39 MT-ND3 RPL18 MBOAT7 LILRA2 CLK1 CD74 RPS24 CD93 UBE2R2 EPB41 TBL1XR1 ERGIC1 ARHGDIA ATG16L2 RESF1 METTL9 ATP6V0B CYTH4 ARHGAP9 IL1B NOSIP IFI16 UBE2J1 PLAUR CPD BLOC1S1 PSME1 TRIB1 GBP2 RPS27A WDR1 TET2 PHF20L1 RSRP1 LRRC25 PKN2 XRCC5 DYNC1LI1 MXD1 IPMK CST7 IL2RG OSER1 SLPI CHD1 ALDOA S100A8 FOLR3 PCNX1 MCL1 RBM39 LAPTM5 PRELID1 NPEPPS SUPT4H1 PRRC2C SLC15A4 CAP1 LYSMD2 HCLS1 SF3B6 STX11 MACROH2A1 ANPEP SMG1 COTL1 PTPN6 TLR1 ATXN7 BRI3 CNN2 TPM3 CASS4 THRAP3 TLR2 TAPBP FAM120A EIF5 GSTK1 FTL DUSP6 NHSL2 ATP2A3 RPL36AL KPNA4 MNDA NEDD9 MME MT-ND2 RPS21 CFD COX6B1 MBNL1 NFAM1 PPP1R10 RASSF2 IMPDH1 PTPRN2 ABTB1 TMEM50A HBB ZNF217 JAK1 RPS17 IFIT2 CYSTM1 TACC1 UBXN2B HNRNPC HNRNPUL1 SNX6 ATP6AP2 IRS2 NINJ1 RASGRP4 ROCK1 CCNL1 GRK2 BBLN NACA SIRPB1 FNIP1 FOS HACD4 DGAT2 AKAP13 HIF1A DAD1 ARHGEF40 TRIM38 USP3 H3-3A DDIT3 FGL2 RPS14 PAK2 AP5B1 WBP2 RPL27A ATP6V0E1 TALDO1 S100A9 CEP350 PPP1R18 SRPK1 TMA7 RSRC2 ST8SIA4 MSN STK17B PCBP2 YWHAZ CALM3 IL10RB CFP SPAG9 ARPC3 TERF2IP RPL32 ABHD5 RGS19 SLC16A3 WDR26 MT-ND5 MT-ND1 TLR4 RHOB FKBP8 SHKBP1 MBD6 ZNFX1 GK FAR1 S100A11 PBX2 NPC2 TUBA1B RPS25 MSL1 TPR PARVG ITGAX GBP1 NADK ITGAM LAMP1 HERPUD1 RFLNB HIPK1 TNFAIP3 PACSIN2 S100P CD55 CHURC1 TOMM7 C6orf62 SEC14L1 UBC YWHAB ATXN1 GPBP1 KLF2 NRBF2 ALOX5AP GLRX GOLM2 PMAIP1 ISG15 GAPDH RPS19 CHST15 MAPK1 RPL29 IRAG2 CSF3R MKNK2 INKA2 NABP1 CKAP4 RPL23 TRIP12 RPL7A IL1RN GLIPR1 BZW1 COX8A ARHGAP26 PHACTR1 GPR65 MED13 N4BP2L2 SETX HIPK3 SULT1B1 TNFRSF1A OGA GABARAPL2 ARL6IP1 BTG2 NUMB MYD88 PYCARD PECAM1 SLC38A2 IFIT3 SAT1 ZEB2 SGK1 ADGRE5 SNX10
Column: 41421_2024_671_MOESM2_ESM.xlsx-Supp_Table_18-Supplementary_Table_18_DEGs_between_male_BU_patients_and_female_BU_patients

Genes (485): LRRK2 ATP5F1D CLEC4E RNF149 CIRBP RAB27A LYZ BTG2 MT-CO1 RPL13 TXNDC17 JAK1 RPL9 HNRNPD RIOK3 KATNBL1 RPL37 EPB41 RPL26 SSR2 HMGN1 REEP5 LAT2 IFI6 NFKBIZ MED13L RPS4Y1 ADAM8 CIB1 ARHGAP27 PRRG4 CXCR1 IVNS1ABP RPS27A IMPDH1 FCGR3A S100A4 ALOX5 TNFRSF1A CHD1 RPL13A HRH2 ZFP36L1 RPL6 GPSM3 RPL23A DOCK8 FOS RAD21 VIM RPS28 DDX5 PMAIP1 PXN LBR ZNF467 AQP9 FRAT1 FGFR1OP2 GNG5 C6orf62 CSF2RB TPT1 MAP3K1 TIMP1 RPS15A RPS11 RPS19 RPS3A SLC15A4 LILRA2 ADGRE2 CSNK1A1 CLEC2B CALM2 MYD88 FTL IQGAP2 RPL28 DUSP6 CREB5 UBE2I NARF PPP2R5C STAT6 PADI2 TMEM123 TALDO1 PLAUR ATP5MC2 AGTPBP1 TMBIM6 SMAP2 IMPA2 ATP5F1E LSP1 SRSF5 TYROBP PTP4A2 ADGRG3 B4GALT5 EIF4E3 CTSS IFIT3 CTSC UBE2R2 AIF1 PABPC1 RFLNB NDUFB3 ARPC3 PELI1 DEK HSP90AA1 RAF1 IL4R CORO1A ALDOA CYBA G0S2 ARPC1B QPCT SRSF3 MT2A RASGRP4 IFIT2 SAMHD1 CD74 CYSTM1 ZNF217 RPS10 PTBP3 SH3GLB1 DENND10 RPL34 ALPL MAP4K4 C1orf56 EIF3K PROK2 SRRM1 UBE2D1 WASF2 HLA-F SAT1 MT-CYB VNN2 PYGL FCGRT LY96 SET EEF1A1 RPS3 LAMTOR5 ZFP36 UBXN2B GPCPD1 RGS18 RPL27 NUMB CKLF GK EVI2A IK DUSP1 CST7 LAMTOR4 SETX S100A8 S100A11 MAPK14 RPL36 DGAT2 FUS PDLIM7 MYADM EIF1B TREM1 H3-3A CLIC1 RGS19 C11orf58 HSPA6 RPLP1 MT-ND3 PDE4B FCN1 STAT5B NIBAN1 RPS12 GUK1 HCAR2 PRELID1 CCL4L2 RHOG HMGN2 BAZ2B SERPINA1 RPS23 EGLN1 RPL19 NOP10 RPS25 RPS27 RPL27A TLN1 USP10 RPL29 CSTA SRPK1 SLPI ACSL1 RASSF2 FCER1G BCLAF1 CASP4 SLA IFITM1 C16orf54 PYCARD MMP25 NFE2L2 GIMAP4 HERPUD1 GBP5 B2M H3-3B RABGAP1L S100P ASAP1 LYST METTL9 ABHD2 NQO2 HCAR3 APBB1IP JAML TRIM25 LASP1 FTH1 HNRNPDL TGFBR2 PHF20 LITAF HINT1 RPS15 RPL8 SNX3 TMCC3 NCOA4 RACK1 DHRS7 LMNB1 RPS13 TSPO PRR13 HSPA1A STEAP4 BZW1 CYBC1 IL1B RPL14 PRDX5 TGFB1 RPL35A TNFRSF14 HEBP2 PPT1 TAX1BP1 SMCHD1 KHDRBS1 GPR65 IFITM3 NDUFA11 RPS5 CLEC12A ITGAM NABP1 HNRNPA2B1 HMGB1 FPR2 ZNF281 YBX1 PTGS2 IGSF6 RPLP2 KLF2 RPL12 YME1L1 EEF1B2 MT-CO2 PET100 RPL24 ANXA3 HBA2 TIMP2 IFNGR2 RPS4X ERGIC1 DYSF TMEM91 GRN KDM5A RPS20 LST1 GPX1 MICOS10 PFN1 SLC2A3 CASP1 RPS24 NCF4 PSME2 FGR PDCD4 RCSD1 CDK19 RPS14 IGF1R RPS6 ACOX1 HSPA5 NUP214 RPL32 CARD16 GPX4 RSBN1L NFE2 RPL35 RPL39 HNRNPH3 HBA1 RB1CC1 OST4 RPL3 RNF213 TXN KCNJ15 TNFSF13B MMP9 FCGR2A RPL41 CCR1 RPS16 RPL10 GLIPR2 HBB NCF1 BTF3 RPS18 RPL7 PIP4P2 COX4I1 ANKRD13A RPS7 TNFRSF1B RILPL2 MBNL1 TMEM154 RPS17 TOMM7 CCND3 LIMK2 MYL6 SNX18 RAP1B RPL18 GCA RPL37A CXCR2 COX7C BNIP3L ARHGDIA MARCKS DDX6 MT-ND4 YPEL3 RPL11 NIPBL APOBEC3A H2AZ1 P2RY13 CMTM2 IL17RA CD14 MYL12B STAT1 UQCRB UBA52 CSDE1 NOTCH2 TUBA1B CXCR4 ITGB2 ERBIN IER2 GMFG OGFRL1 MYL12A RPS21 TAF7 RPL31 FOSL2 MPEG1 ISG15 TPM3 GABARAP ZYX JUND ANPEP ZBED11 S100A6 RPS8 RAB8A AMPD2 HYCC2 NACA HCK EIF5 IRS2 ICAM3 KRT23 RBM25 ACTB FCGR3B CD93 CXCL8 S100A12 KDM6B ATG2A TMSB10 RNF141 CEBPD RPS9 ARHGDIB FRAT2 UBB DRAP1 IFITM2 PPP2R5A RPL18A RABAC1 RPL15 BST1 RPS2 PTEN PTPRN2 BRI3 HACD4 SPI1 CAMK1D CCPG1 R3HDM4 RPL21 RPL23 IRF2 JPT1 SLC6A6 RPL38 CREBRF MT-ND2 RAB3D PECAM1 SCO2 ANP32A BASP1 SORL1 SELL PPP1R10 MACROH2A1 DYNLT1 RPL7A RPL30 IL1RAP GAPDH CAP1 RPS29 FPR1 CSTB PTMA HIF1A NRBF2 RAC2 WNK1 APOL6
Column: 41421_2024_671_MOESM2_ESM.xlsx-Supp_Table_22-Supplementary_Table_22_DEGs_between_male_BU_patients_and_male_healthy_donors

Genes (807): FYN SIPA1L1 RPL34 RIPOR2 NUCLEOLIN HNRNPDL NFKB2 TRIM56 MPC2 GIMAP1 PHACTR1 PPP2R2A EIF4E3 RPL27 FLOT1 VAPA ATP5MG LST1 JAML ZNF33A WSB1 GIMAP7 PPP1R12A RAP1B PDLIM7 PTPN6 MT-CYB APBB1IP GK TIMP1 BRD2 TXN HCLS1 ORAI2 COX7A2L SFPQ CBL C1orf56 FPR2 IRF1 PPT1 CD58 NDUFB8 TMBIM4 NUFIP2 TRIM25 SF3B6 TRADD FGL2 DOCK8 EP300 TRIM38 PTGES3 RPL35 PLAUR ATP6V0E1 ACSL4 AMD1 UBC RPL30 PLK3 JUNB ATP6V0D1 SAT1 SEC61G FCGR3A TMEM50A HYCC2 RGS19 FNIP1 CYP4F3 CDA ARHGAP9 ZYX EEF1A1 UBE2B BTN3A2 NKTR RPL4 ATP6V1B2 IFI16 TCF7 RWDD1 GNAS SLC44A2 RPL26 MRPL20 NSA2 HBB NARF CTSS EID1 GZMM PIP4P2 HCK IL16 PICALM S100A10 GLT1D1 SRSF2 RSRP1 LILRB2 AOAH PI3 UCP2 NCF2 HCAR3 TREM1 ATP5F1C CCND3 MZT2A CD81 RGS2 RPS28 MYLIP NDUFB3 RPS7 UBB SLC6A6 HIF1A EFHD2 RPS16 RPL35A ZNF217 ACOX1 NAGK DAD1 REL PET100 IFITM2 STAT5B VPS29 RPS14 EIF3M NFKBIA IKBIP CBX4 ZFP36L1 RC3H1 ARPC3 IQGAP1 GIMAP4 IFITM3 LPCAT2 GPR155 RPS26 PTPRJ HSP90AB1 EHD1 ZFP36L2 ACTB GZMA FRY NSMAF ATF4 ALOX5AP FLOT2 NCF4 FGD3 IL1RN SUB1 DENND10 NDUFB6 NDUFB11 RPL23A MT-ND4 RPS23 RACK1 BCL3 TLN1 ERH IFNAR1 HIGD2A TYMP SLC12A6 PARVG S100A8 CCL4L2 NUP214 ACTN1 IFIT3 HEXIM1 C3orf62 RFLNB EIF3G MICOS10 SEPTIN9 LIMK2 TPM4 SLU7 CLEC12A GBP2 EEF1D N4BP2L2 TLE3 NOP53 R3HDM4 FOLR3 UBE2J1 LY6E CCM2 CYBA MEFV CD47 BCL6 UBN1 SRSF7 CLEC2B GHITM TLR8 ITGB1 SRSF3 KANSL1 UBE2D3 UBALD2 COTL1 SSR4 EIF3K PTPRE OAZ2 APOBR ISCU RPS5 ALPL PYGL MBD6 RBPJ FCGRT RPL13 DAZAP2 DDX3X SLC25A37 CD55 RPL22 MPP1 TMSB4X NAIP HSPA8 RNASEK KLRB1 RPLP1 RBX1 RPL5 TXNIP TUBA1A TGOLN2 RPL41 INTS6 RPL27A KATNBL1 CD2 TNFRSF1B PTBP3 PTGER4 CKAP4 RPL10A RPS12 IL4R GNAQ MT-CO3 NFE2 RNF149 STX3 SNX3 MSL1 MT-CO1 RSRC2 MARCKS S100A6 S100A9 RPS10 TBCA ATP5PO FNDC3B LMO4 NDUFC2 CYTIP TOMM20 SERPINA1 KRT10 SLC2A3 CFLAR PPIA NPM1 APRT RPS3 RXRA IRS2 PDIA3 RPL19 NDUFA3 LASP1 SH3BP2 ATP5F1A PPIB SARAF NAP1L1 MTDH BTG2 KDM4B RPL11 PSMA1 KDM6B IGF1R NHSL2 RPL14 SEC61B NFKBID GSTP1 C9orf78 CD44 GNG5 CD99 MBOAT7 RORA TAPBP SMAP2 CD3E DDX24 NIBAN1 C12orf57 CXCR4 TPM3 CLEC7A CHMP5 YME1L1 CDC42SE1 S100P KRT23 ITGB2 SUMO1 WDFY3 HNRNPH1 SF1 RNF24 KLF7 SEPTIN7 SNRPD2 RPS21 FPR1 RALBP1 SULT1B1 IFI6 RPL21 ZNF106 CDC123 CD3D FCGR3B CLIC1 ITM2A CCDC88B GABARAPL2 TMSB10 G0S2 RPS20 ARL4C CCDC85B PRKAR1A GPX4 LRP10 ADAM10 CPEB4 SLC25A6 ARHGDIA COXFA4 GPCPD1 SLC71A2 MYL12A RIT1 PLEK ARHGAP26 ARHGDIB SKAP2 EIF3H GABARAP HPCAL1 SMS RHOB FYB1 LPP EEF1B2 CNPY3 EGR1 RPS2 TAGLN2 UQCRH AFF4 PRMT2IP RPL12 TRIM22 TNRC18 LCK PSMB1 ARPC4 USP32 CDC42EP3 C11orf58 CD82 PTK2B RPL29 EIF1B LYZ WDR26 CYSTM1 FBXL5 ETV6 JPT1 ORMDL1 FCN1 LPAR2 SSBP1 RPS8 NDUFC1 FGR ASAP1 THRAP3 RPS6KA1 RPS27L RPS4X OPTN ZNF706 PIM1 MAP2K3 LAPTM5 STK10 UBE2R2 ATP5PF SYK JAK3 PBX2 PRKCB ZNFX1 RPS27A RNF7 ARL6IP5 HCST ACTR2 FUS HMGN2 APOBEC3A COX6C CD63 SPOPL LAMP1 IDS ATP2B1 DDIT3 CUTA ANXA3 RPS13 TNFAIP2 MYO1F TMEM14B S100A12 NDUFA12 EDF1 IFI30 PLEKHA2 NDUFB4 CIB1 NFIL3 CAP1 NFAT5 MGAM PILRA RPS19 ERP29 RPS25 RPL32 IFIT2 LDHB DBI RNF167 RPLP2 MAST3 H2AZ1 SEC22B PBXIP1 GPSM3 TNFRSF10C MCTP2 S100A11 RPL18A RPS29 H2AZ2 FAM53C MBD4 ADAM8 CIRBP SGK1 IL7R MAP4K4 EIF2AK2 SPOCK2 SERP1 TYROBP IFIT1 RPL3 ATP5MC2 ATP5MK CYLD RPLP0 ATP2A3 ARPC5 ATP5F1D EZR IFNGR1 CSRNP1 GUK1 ARL6IP4 RPS15 GTF2A2 RPS15A SAMD9 RTN3 CREB1 SUMO2 RAB18 ARPC1B HNRNPH2 PROK2 KDM2A PRDX2 SLC25A5 LRG1 GRN ZBTB7A RPL36AL NFKBIZ PPIF ZFYVE16 FMNL1 GNB2 RPS3A CD52 LEPROTL1 TET2 FAU SPI1 STMP1 TMEM123 ACSL1 PAXX RPL9 ANPEP CALR MYL12B RPL7A CD247 IL2RG TMEM59 SNU13 ANXA1 ACTG1 KLF2 CREB5 ATP5MC3 RPL8 TNFAIP3 SLC11A1 COX7A2 TMUB2 B2M TLE5 GPR65 SLC38A2 RICTOR RAF1 ATP5PB CYTH4 CMPK1 ARRDC3 ADGRE5 YBX1 IER5 OGFRL1 TPI1 HLA-E ENTPD1 CEBPD RPS18 CD14 SLC25A3 IL17RA RAP1A FFAR2 NAMPT PSMA2 PPP2R5A ADGRE2 LDHA PRDM1 HSPD1 RAN RAB31 ZNF467 DNAJA1 PFDN5 PPP1R10 LAT SCO2 SMDT1 ALOX5 ADGRG3 SKP1 FOS RBM23 MAPK14 CNN2 GYPC RHOG NBEAL2 FCER1G HSP90B1 TPT1 UBXN1 CLEC2D RTRAF PAG1 RNF19B RPL24 BAZ2B PDCD6 DOCK5 SH3BGRL CSNK1D SLFN5 STXBP2 NDUFS5 COX7C MYL6 TKT POLR2A GOLM2 ODF2L PTPRC RPL39 SOD1 GLUL RPS24 VASP NDUFA11 PEBP1 GTF3A RPL36 RPL13A PGGHG STK4 DUSP1 EEF2 MIDN EHBP1L1 CD3G KIAA0040 CASP4 ABHD17A USP10 EIF3E VAMP8 CD37 NUDT5 HEBP2 AP5B1 FXYD5 IRF9 MZT2B SEPTIN6 CRK PLAAT4 GLRX EIF3F IL32 UQCRB RASGRP4 BASP1 SBNO2 NABP1 DDT AURKAIP1 SENP6 RPL31 HLA-A UBE2D1 PLXNC1 MARK3 LILRB3 H4C3 MYO9B ETS1 ADIPOR1 COMMD6 TSEN34 CCL5 ATP6V1G1 RPSA RPL28 RPL7 PDZD8 HBA1 IVNS1ABP ANP32B SERPINB1 HMGN1 MX2 CCNL1 GPX1 COX4I1 BCL2A1 RAB27A PPCS PPP1R18 XIAP IMPA2 ATXN1 CRIP1 RPL6 NCOR2 RPL15 XBP1 FAR1 PTMA CPD CDKN2D RNF130 JUND ADM SEC11A DYNLT1 SRP14 NDUFV2 SPCS1 NPEPPS RPL10 PMAIP1 SEPTIN1 STK40 HNRNPH3 LRCH4 DRAP1 SNX6 PREX1 EVL CXCL8 KCNJ15 ISG15 SAMHD1 HNRNPC SH3GLB1 ICAM3 SLC15A4 TSC22D3 ROCK1 SMG1 MTPN DOK3 MT-ATP6 BRD4 YWHAZ LSP1 BTF3 ZBED11 OST4 RPL18 IL10RB SNRPD3 PRDX1 CSF3R ZDHHC18 PFN1 STEAP4 HNRNPA1 CSK STAT3 HINT1 SET H1-10 RPS6 CXCR1 UBE2D2 RPS27 YIPF3 SSH2 IL1B TDP2 HCAR2 NACA RPL37A LITAF RPL36A PSAP TBL1XR1 AKAP13 FCAR SELENOH TSPO SOD2 PPP1R15A PSMB3 HBA2 SIRPB1 CWC15 CR1 ZNF394 GNAI2 COX5A LSM3 PHF21A
Column: 41421_2024_671_MOESM2_ESM.xlsx-Supp_Table_26-Supplementary_Table_26_DEGs_between_female_BU_patients_and_female_healthy_donors

Genes (452): ZFP36 DDX3X TBXAS1 DICER1 RNF13 OAZ2 CALM2 SLPI MARCKS RPL26 RIPOR2 CELF2 CEP63 RAB27A CCNY PTMA PCBP1 SYNE2 RESF1 RPL19 REEP5 CST7 TET2 GLUL RPS19 JADE1 LITAF HCAR3 RBM47 FAU ATP6V1G1 ZEB2 SNX10 TXN C5AR1 NOTCH2 EHBP1L1 RNASEK IFIT2 DUSP6 CPPED1 PLK3 PRKAR1A ABHD2 INKA2 RPL13 FCGR2A EEF1A1 ATP6V1A FXYD5 MED13L PLP2 LAPTM5 CSF2RB MPZL1 PECAM1 ACAP1 RGS18 TNFRSF10C LYN DYNC1LI1 HMGB2 MIDN RAB11FIP1 RNASET2 CD14 JARID2 EGR1 PHACTR1 RAC1 RPL15 FOXN3 NACA H3-3A ATM RHOQ TUBA1A JUND MTPN CCNG2 PTPN12 TNFRSF1B SEC11A QKI TMSB4X SQSTM1 ARHGEF40 CDC42EP3 CTSD FCN1 PTGS2 VMP1 TMSB10 ATF6 USP10 SLC12A6 RNF213 HNRNPC COX7C GNAI3 PTEN NCOA4 SLC6A6 PBX2 HLA-E IFIT3 RPS6 ADD3 CXCR2 MYO1F ACTB RPL35 CFD ERBIN IGSF6 VIM ERGIC1 GPCPD1 MBOAT7 REL CYP4F3 RPS18 BID CLEC4A RPS7 RGL4 IFITM3 USP15 NFKBIA PPIB IL13RA1 BTF3 TNFAIP2 RPL12 RPS5 HLA-A PET100 IER2 CTSC ACAP2 CD46 EEF1B2 TRAF3IP3 GNAQ RPL14 FOLR3 SORL1 IDS RPLP2 RAB5IF TYROBP RAP1A RPS4X CYBA ATP5MJ IFITM2 TUBA4A HCK RPL18 SKAP2 CLEC7A KLF2 VNN2 LY96 PLXNC1 RPL7 RPS8 SSH2 RALBP1 WDR82 DMXL2 EHD1 LRRC25 CD37 TMEM154 CD48 CYRIA TREM1 SYK LILRB3 SETX LRRFIP1 GK RBPJ FTH1 MT-ND2 RABGAP1L RPL9 MCL1 ITGB2 UBN1 TIMP1 BBLN RPS6KA5 GRN RPL7A GAPDH LAMTOR4 UBC PIGX MYL6 EFHD2 NCF1 CSTB SPOPL S100A8 EP300 PGAM1 ALDOA TNFSF10 JUNB RPS20 LAMP2 PAK2 PPP1R10 NAMPT MT-ND1 BSG RPL24 FKBP8 TSC22D3 HLA-C NUMB RPL6 MME IGF1R METTL9 MNDA SLC43A2 CYTH4 BACH1 RPL31 S100A6 S100A4 LYST RPS21 RPS27A LEPROTL1 DAZAP2 SIRPA SLC15A4 ANXA1 CXCR1 CCL4L2 RC3H1 CEBPD IQGAP2 LIMD2 CCR1 DDIT3 NDUFB1 ST8SIA4 SELL LYZ CDA HLA-B ZC3HAV1 CXCR4 EEF1D CYRIB CSTA UBE2J1 NQO2 PTBP3 FNIP1 CXCL8 HIF1A CCL3L3 RPL10 RPL36 STK17B IFI16 GNAS UBE2B CREBRF ITPK1 FPR1 EIF1 TLR2 CD44 RPL3 RPL18A CMTM6 NFKBIZ CLEC4E GNG2 KCNJ15 GSTK1 ARHGAP45 TXNIP FAM107B IQGAP1 PCNX1 PI3 RFLNB ISG15 CPQ SIRPB1 TMA7 HIPK3 PKN2 FCER1G NDUFB3 NABP1 KDM6B SPAG9 LYSMD2 CD302 TAGLN2 MAPK14 RPS12 FYB1 CD93 RNF149 ADGRE2 CEBPB CSRNP1 BTG2 PGD RPL28 NCOA1 ITM2B IFI30 PTPRC MYH9 PMAIP1 SRPK1 UBE2D3 ACSL1 DBNL HBA1 FOS SOD2 CPEB4 ACTG1 MAP4K4 PSAP PPP2R5A RBP7 SMAP2 UBE2D1 RNF19B DHRS7 KATNBL1 RPS14 MEFV S100P ADGRE5 GSN PILRA DYNLT1 RPL41 PFN1 LAMTOR5 ARPC5 UBB CAMK1D ASAH1 FNDC3B P2RY13 FGR PRMT2IP SLC25A3 CTSS YPEL3 RPL27 RICTOR PROK2 STK40 PLEK SLC25A37 SGK1 MMP9 RPS15A RPL5 BOD1L1 TSPO NIBAN1 TBC1D10C YBX1 RACK1 WIPF1 RPL23A MT-CO3 ADAM10 YME1L1 ZFYVE16 SP100 PYGL SLC2A3 LMNB1 S100A11 DUSP1 S1PR4 AIF1 IL4R RPS3 ITGAX SSR2 SLC45A4 ALOX5AP IL1B RYBP RPL29 S100A12 JMJD1C RPL13A TLE3 HCST ITGAM MYL12A SAT1 PELI1 WNK1 NSMAF UQCRB FGL2 MBNL1 CORO1A QPCT RPL8 FFAR2 PTAFR BST1 HSPA1A AMPD2 HNRNPDL ANXA3 CTBS SERPINA1 COMMD6 LST1 CSF3R OGFRL1 TOPORS SEC14L1 TGFB1 B2M HSPA8 PPIF ARHGAP26 NCF2 RPS23 IL1RAP RPS2 ATG16L2 PNRC1 CEP19 PPP1R15A DOCK5 GLIPR2 PDE4B
Column: 41421_2024_671_MOESM2_ESM.xlsx-Supp_Table_29-Supplementary_Table_29_The_marker_genes_of_different_clutsers_in_Figure_4

Paper: PMC11069589 (part 1 of 2)
